Paper: PMC10552152
Source: Rummagene, which extracts columns of genes from supplementary tables. Genes are given as human symbols even where the study used another organism, and not in the table's order.

Column: Table_2.xlsx-table_S6-Nearest_genes_20kb
Caption: All of them remained significant even after we excluded the IEA GO terms ( **Table S11**)  Significantly enriched gene sets genes identified in the PSC-MS meta-analysis. The p.Val column is the adjusted p-value using the suggested g:SCS method by the g:Prolifer tool used for the analysis. The Genes column contains the provided genes that are in each identified gene set  Click here for additional data file
Genes (10): ARID5B, CCR6, CTLA4, IL12RB2, MACIR, NAB1, PTPRC, RASGRP1, TNIP1, TYK2
